Paper: PMC4494119
Gene lists read by software from the paper's tables and supplementary files (Rummagene). Names were converted to human gene symbols, whatever the organism studied; row order is not kept.

Column: v1.xml-Table_3-Gene
Genes (5): FRS2, HIF1A, KRAS, MAPK11, VEGFA
